Paper: PMC7820490
Source: Rummagene, which extracts columns of genes from supplementary tables. Genes are given as human symbols even where the study used another organism, and not in the table's order.

Column: 41598_2021_81189_MOESM3_ESM.xls-YN15_vs_YN144-Unnamed_4
Caption: 1816 down-regulated DE mRNAs were commonly DE in both (Fig. 2a and Supplementary Table **S3**)  Supplementary Information 3
Genes (2219): A4GALT, AASS, ABCA1, ABCB10, ABCB6, ABCB7, ABCC1, ABCC2, ABCG1, ABCG4, ABHD12, ABHD2, ABL1, ABL2, ABRACL, ABTB2, ACACA, ACADSB, ACAP1, ACAP3, ACAT2, ACER2, ACO1, ACP2, ACSBG1, ACSL1, ACSL3, ACSS3, ACTB, ACTN4, ACTR1A, ACVR1B, ADAM17, ADAM28, ADAMTS1, ADAMTS10, ADAMTS16, ADAMTS2, ADAMTS4, ADAMTS5, ADAMTS6, ADAMTS7, ADAMTSL4, ADAR, ADCY4, ADD1, ADGRE5, ADGRG1, ADGRG6, ADGRL1, ADI1, ADM, ADM2, ADO, ADORA2A, ADPRS, AFDN, AGAP3, AGBL3, AGFG1, AGMAT, AGPS, AGTRAP, AHCY, AIMP2, AJUBA, AKAP8, AKIRIN1, AKR7A2, ALDH3A2, ALDH5A1, ALOX15B, AMD1, AMIGO1, AMMECR1, ANGPTL2, ANK2, ANK3, ANKRD1, ANKRD13B, ANKRD13D, ANKRD22, ANKRD29, ANKRD39, ANKRD54, ANLN, ANO6, ANPEP, ANXA1, ANXA11, ANXA13, ANXA2, ANXA4, ANXA6, AP2A2, AP2B1, AP5S1, AP5Z1, APBB3, APIP, APPL2, ARAP1, ARAP3, AREG, ARF4, ARF6, ARG1, ARG2, ARHGAP10, ARHGAP12, ARHGAP23, ARHGAP27, ARHGAP30, ARHGAP32, ARHGAP42, ARHGAP45, ARHGDIB, ARHGEF1, ARHGEF15, ARHGEF16, ARHGEF40, ARID5B, ARIH2, ARL5B, ARMC1, ARMC6, ARPC5, ARRDC3, ARRDC4, ASAP2, ASB1, ASB9, ASPA, ASXL1, ATAD1, ATF3, ATG7, ATG9B, ATP11C, ATP13A3, ATP5MJ, ATP5PO, ATP6V0C, ATP6V1A, ATP6V1B1, ATP6V1C1, ATP6V1E1, ATP6V1G2, ATP8B1, ATP9A, ATRN, ATXN7, AURKB, AVPI1, AXIN1, B2M, B3GNT5, B4GALNT2, B4GALT1, B4GALT2, B4GALT5, BACE2, BACH1, BAG1, BAHCC1, BAHD1, BAK1, BAMBI, BAP1, BATF2, BAZ1A, BAZ2B, BCAR3, BCKDK, BCL10, BCL2L14, BCOR, BCORL1, BCR, BCS1L, BET1L, BHLHE41, BICC1, BID, BIN1, BIRC2, BLVRB, BMAL2, BMP4, BMX, BNIP3L, BRAT1, BRCA1, BRD3, BRD4, BRD8, BRI3BP, BSCL2, BSDC1, BST1, BTBD3, BTF3, BTG1, BTG2, BTG3, BUD13, BYSL, BZW1, C11orf68, C17orf67, C19orf47, C1QTNF1, C1QTNF12, C1R, C1orf174, C1orf198, C1orf21, C1orf50, C1orf74, C2, C21orf91, C2CD2, C2CD2L, C3, C5, C6orf62, C6orf89, C9orf152, C9orf72, CA5B, CABLES1, CABLES2, CACFD1, CACHD1, CACNG7, CAD, CALCOCO2, CALD1, CALM1, CALR, CALU, CAMKK2, CAMKV, CAMSAP1, CAMSAP3, CAPG, CAPN1, CAPN15, CAPN7, CARD19, CARD6, CARHSP1, CARM1, CARNMT1, CASP1, CASP10, CASP14, CASP2, CASP3, CASP4, CASTOR2, CBX2, CBX4, CCAR2, CCDC102A, CCDC170, CCDC198, CCDC6, CCDC86, CCDC88A, CCDC88C, CCHCR1, CCL20, CCL22, CCL3L1, CCL4, CCN1, CCN2, CCNB1, CCNC, CCNF, CCNG1, CCNG2, CCNL1, CCNY, CCT8, CD14, CD151, CD164, CD274, CD40, CD44, CD47, CD55, CD68, CD86, CDA, CDADC1, CDAN1, CDC14B, CDC25B, CDC34, CDC37L1, CDC40, CDC42BPB, CDC42BPG, CDC42EP1, CDC42EP4, CDC45, CDCA4, CDCA7, CDCA7L, CDCP1, CDH16, CDIPT, CDK12, CDK9, CDKN1B, CDR2L, CDT1, CEBPZ, CECR2, CELSR3, CEP170B, CEP192, CEP290, CEP57L1, CEP76, CERCAM, CERS4, CETN2, CFAP300, CFAP36, CFAP418, CFB, CFD, CFH, CFL2, CFLAR, CFTR, CHAC1, CHAF1A, CHD2, CHD3, CHD4, CHD8, CHI3L1, CHI3L2, CHIC2, CHLSN, CHMP1A, CHMP2B, CHMP5, CHMP6, CHPF, CHPF2, CHRD, CHRDL1, CHST11, CHST3, CHST4, CHSY1, CHTOP, CIPC, CIZ1, CLCF1, CLDN4, CLDN6, CLDND1, CLEC11A, CLGN, CLIC5, CLMN, CLTB, CLU, CLUH, CMIP, CMPK2, CMTM6, CNKSR3, CNN2, CNN3, CNNM1, CNP, CNPPD1, CNPY3, COL4A1, COL5A2, COLGALT1, COLGALT2, COPG2, COQ10B, COX7B, COXFA4L3, CP, CPB2, CPEB4, CPLANE2, CPNE1, CPNE8, CPSF1, CPSF7, CRABP2, CRAMP1, CRB3, CREB3L3, CREBRF, CREG1, CRELD1, CRIM1, CRYZ, CRYZL1, CSDC2, CSF1, CSF2, CSF3, CSGALNACT1, CSNK1A1, CSNK1D, CSNK1E, CSNK1G1, CSNK1G3, CSRNP1, CST6, CTBP2, CTDSPL, CTF1, CTIF, CTNNA1, CTNNBIP1, CTNND1, CTNS, CTPS1, CTSB, CTSC, CTSH, CTTNBP2NL, CUL2, CUL4A, CUL9, CXCL10, CXCL16, CXCL2, CXCL8, CYB5A, CYCS, CYFIP2, CYP26B1, CYP51A1, CYRIA, CYSTM1, CYTH1, DAAM1, DAB2IP, DACT3, DAG1, DAGLA, DAW1, DAZAP1, DAZAP2, DBNL, DCAF11, DCAF15, DCDC2, DCHS2, DCUN1D2, DCUN1D3, DCX, DDAH1, DDO, DDR2, DDX21, DDX31, DDX39B, DDX3X, DDX54, DDX60, DEAF1, DEK, DENND10, DENND2A, DENND4C, DENR, DES, DESI2, DGCR2, DGKE, DGKZ, DHRS7, DHX16, DHX34, DHX58, DIAPH1, DIP2B, DKC1, DLL4, DMTF1, DMXL1, DNAAF11, DNAAF2, DNAAF8, DNAJB13, DNAJB2, DNAJB9, DNAJC12, DNAJC13, DNAJC15, DNMT1, DNPH1, DOP1B, DPCD, DPH3, DPP4, DPY19L1, DRAM1, DSE, DSP, DTWD1, DTX3L, DTX4, DUSP10, DUSP2, DUSP4, DUSP5, DUSP7, DVL1, DYNLL1, E2F1, E2F4, E2F5, E2F6, E2F7, EARS2, EBNA1BP2, ECD, ECE1, ECHDC3, ECM1, EDF1, EDN1, EDNRB, EEF1AKMT3, EEF1B2, EEF1G, EEIG2, EFCAB7, EFR3A, EGFL7, EGLN1, EGLN3, EGR1, EGR2, EHD1, EHD3, EHF, EIF1B, EIF2A, EIF2AK2, EIF2D, EIF2S3, EIF3A, EIF3E, EIF4A1, EIF4A2, EIF4E, EIF4EBP2, EIF4G1, ELF1, ELF3, ELL2, EMC1, EMC2, EMC3, EMILIN2, EML3, ENC1, ENPP2, ENSA, ENTPD1, ENTPD7, ENTREP3, EPAS1, EPB41L1, EPC1, EPCAM, EPHA1, EPHB4, EPOR, EPS8, EPS8L2, ERAP1, ERBB2, ERCC3, EREG, ERGIC1, ERICH5, ERMP1, ERN1, ERP44, ESRP1, ESYT1, ETFA, ETFB, ETS1, ETS2, ETV3, ETV6, ETV7, EXOSC4, F10, F11R, F2, F3, F7, FAABTP, FADS1, FADS2, FADS3, FAM111A, FAM111B, FAM120A, FAM131C, FAM133B, FAM177A1, FAM186B, FAM199X, FAM20A, FAM3A, FAM53B, FAM81A, FAM91A1, FANCA, FANCE, FAS, FAU, FBH1, FBL, FBXL12, FBXL20, FBXO11, FBXO32, FDPS, FEM1A, FEN1, FFAR4, FGFR1, FGR, FHL1, FHL2, FHOD3, FILIP1L, FIRRM, FITM2, FIZ1, FKBP4, FKBP9, FLAD1, FLNC, FLOT2, FLRT3, FMNL1, FMOD, FMR1, FN1, FOS, FOSL1, FOXJ1, FOXK1, FOXK2, FOXP1, FOXP2, FRG1, FRK, FRMD6, FTSJ3, FUBP1, FUCA1, FUNDC1, FYTTD1, GABARAPL1, GABARAPL2, GABRP, GALNT10, GALNT14, GALNT16, GALNT2, GALNT7, GALR3, GALT, GANAB, GAS2L1, GAS6, GAS7, GATAD2A, GATD1, GBA2, GBP1, GBP2, GBP4, GBP5, GBP6, GCA, GCLM, GCNT1, GDF11, GDPD1, GDPD2, GDPD5, GEM, GEMIN5, GEN1, GFER, GFOD2, GFUS, GGA2, GHITM, GIMAP1, GIPC2, GIPR, GJA1, GLE1, GLG1, GLI4, GLIPR1, GLIS2, GLS, GLTP, GLTPD2, GLUD1, GLYR1, GNA11, GNA12, GNAI1, GNAI2, GNAZ, GNB5, GNG2, GNL3, GOLGB1, GOT1, GPANK1, GPAT4, GPBP1, GPC1, GPCPD1, GPD2, GPR146, GPR173, GPR63, GPRC5B, GPRC5C, GPT2, GPX3, GPX8, GRAMD2B, GRB10, GRB2, GRIK5, GRK2, GRK5, GSE1, GSK3B, GSR, GSTA4, GSTO1, GTF2A1, GTF2E2, GTF2H1, GTF2I, GTF2IRD1, GTF3C1, GUCY1A1, GUCY1B1, H1-3, H2BC5, HARS1, HAUS8, HBEGF, HDAC3, HDAC4, HDC, HES1, HES6, HEXA, HIF1A, HINFP, HINT3, HIP1R, HIVEP2, HK1, HK2, HMGB1, HMGCR, HMGCS1, HMGN4, HMOX1, HNF1A, HNF4A, HNRNPA3, HNRNPC, HNRNPH1, HNRNPH2, HNRNPK, HNRNPU, HNRNPUL1, HOGA1, HOMER3, HOOK1, HOXA3, HOXB8, HOXD1, HOXD3, HOXD9, HP, HPS6, HPSE, HPX, HRAS, HRH1, HS2ST1, HS3ST1, HS6ST1, HSD11B1, HSD17B12, HSD17B7, HSD3B1, HSDL1, HSPA13, HSPA2, HSPA4, HSPA5, HSPA9, HSPD1, HSPE1, HTATSF1, HTRA1, HTT, HYAL2, ICAM1, ICAM4, ICMT, ID1, ID2, ID4, IDO1, IER3, IFFO2, IFI30, IFI35, IFI44L, IFIH1, IFIT1, IFIT2, IFIT3, IFIT5, IFITM1, IFNB1, IFNGR1, IFRD2, IFT172, IFT22, IGF1R, IGF2BP2, IGFBP2, IGFBP6, IGIP, IGSF5, IGSF8, IKBKE, IL10RA, IL12B, IL13RA1, IL18, IL19, IL1A, IL1R1, IL1R2, IL1RAP, IL20, IL22RA1, IL6, IL6R, IL7R, IMPACT, IMPDH1, IMPDH2, INF2, ING3, INHBE, INSR, INTS3, IPO5, IQGAP3, IRAK1, IRAK2, IRAK3, IRF1, IRF2, IRF2BP1, IRF2BPL, IRF5, IRF9, IRS1, IRX3, ISG15, ISG20, ISG20L2, ISM1, ISOC1, ITCH, ITGA10, ITGA2, ITGA3, ITGA5, ITGA6, ITGA8, ITGAV, ITGB1, ITGB4, ITGB8, ITM2B, ITPR3, ITPRIP, JADE1, JADE2, JAG1, JAG2, JAK2, JMJD1C, JMJD6, JUN, KANSL1, KARS1, KAT2A, KAT6B, KAT8, KCNJ15, KCNJ5, KCNK1, KCNK6, KCNQ5, KCNT2, KCP, KCTD10, KCTD2, KCTD7, KDM1B, KDM3A, KDM5B, KDM5C, KDM6A, KHNYN, KHSRP, KIAA0513, KIAA0753, KIF1C, KIF21B, KIF22, KIRREL1, KLC2, KLF10, KLF13, KLF4, KLF6, KLF7, KLHDC4, KLHDC8B, KLHL14, KLHL15, KLHL24, KLHL29, KMT2B, KMT2E, KMT5A, KPNB1, KRAS, KRT18, KRT19, KSR1, L1CAM, LAD1, LAMA4, LAMB1, LAMB2, LAMP2, LAPTM4A, LCN2, LDB1, LDHA, LDLR, LDLRAP1, LETM1, LGALS1, LGALS3, LGALS8, LGI3, LGMN, LHFPL6, LIF, LIFR, LIMS2, LIN54, LIN7C, LIPG, LITAF, LMBRD1, LMCD1, LMNA, LMNB1, LMNB2, LMO4, LMTK2, LOX, LPAR6, LPCAT4, LPIN3, LRATD2, LRP12, LRP5, LRRC20, LRRC32, LRRC75A, LRRC8E, LRRK2, LSM11, LSM14B, LTBP2, LTBP3, LTBR, LY75, LY96, LYAR, LYRM1, LZTFL1, LZTS2, LZTS3, MACF1, MADD, MAFF, MAGI3, MAGT1, MAL, MAL2, MAMLD1, MAN1B1, MAN2A2, MANF, MAP1B, MAP1S, MAP2K1, MAP2K2, MAP2K4, MAP3K14, MAP3K2, MAP3K3, MAP3K8, MAP4K4, MAPK1IP1L, MAPK6, MAPK8IP1, MAPRE1, MAPRE2, MARK2, MARVELD1, MAT2A, MAVS, MAZ, MBD3, MBNL1, MBOAT2, MCCC1, MCCD1, MCL1, MCM2, MCM3AP, MCM4, MCRIP2, MDFIC, MDM2, ME1, MED1, MED13, MED31, MED8, MEF2D, MEFV, MEGF8, MEGF9, MEIS3, MESD, MEST, METTL21A, METTL24, METTL3, MEX3D, MFGE8, MFSD12, MFSD6, MGAT4A, MGAT4B, MGLL, MIA3, MICAL3, MICALL1, MICALL2, MICOS10, MIEN1, MIER3, MIF, MIGA2, MISP, MISP3, MKI67, MKRN1, MKRN2, MLEC, MLLT11, MMAA, MMADHC, MMP19, MMP7, MMP9, MMS19, MORC3, MORC4, MORN2, MOSPD1, MOSPD2, MOV10, MPP2, MPZL1, MPZL2, MRC2, MRPL13, MRPL14, MRPL17, MRPL19, MRPL24, MRPL28, MRPL39, MRPL53, MRPS6, MRTO4, MSANTD3, MSANTD4, MSL2, MSRB1, MSRB3, MT-ATP6, MT-CO1, MT-CO2, MT-CO3, MT-CYB, MT-ND1, MT-ND2, MT-ND3, MT-ND4, MT-ND5, MT3, MTCH1, MTHFD1, MTMR1, MTMR14, MTMR4, MTMR7, MTOR, MTTP, MUC13, MUL1, MX1, MX2, MYBBP1A, MYBL2, MYC, MYCBP2, MYEF2, MYH9, MYO19, MYO1C, MYO1D, MYO1E, N4BP1, NABP1, NACA, NACC1, NAGLU, NAMPT, NANP, NAP1L4, NAT1, NAT10, NBR1, NCAPH2, NCF4, NCK2, NCLN, NDE1, NDFIP1, NDFIP2, NDRG1, NDUFA12, NDUFB5, NDUFV2, NECTIN3, NEK6, NEK9, NELFA, NELFB, NEMP2, NET1, NEURL3, NF1, NFATC2, NFATC2IP, NFE2L2, NFKB1, NFKB2, NFKBIA, NFKBID, NFKBIE, NFKBIL1, NFKBIZ, NFYC, NHSL3, NIBAN2, NINL, NISCH, NIT2, NKAIN1, NKTR, NLGN2, NLRP3, NLRX1, NME7, NMI, NOCT, NOD1, NOL6, NOL9, NOLC1, NOP10, NOP56, NOS2, NOXO1, NPC1, NPC2, NPEPL1, NPHP1, NPLOC4, NPR1, NPRL3, NQO1, NR1D2, NR1H3, NR2F2, NR2F6, NR3C1, NRAP, NRIP1, NRP2, NRSN1, NSD2, NSMAF, NSUN2, NSUN5, NT5C3A, NTMT1, NTN4, NTNG2, NUAK1, NUAK2, NUB1, NUCB2, NUDT1, NUMA1, NUMBL, NUP188, NUP210, NUP85, NUP93, NXPE3, NXT1, NXT2, NYAP1, OAF, OAS1, OAS2, OASL, OAT, OAZ1, ODC1, OGT, OLFM3, OLFML2A, OLFML3, OLR1, OPTN, ORAI3, OSM, OSMR, OSTC, OSTM1, P3H2, P3H4, P4HA1, P4HA2, P4HA3, PABPC3, PACSIN2, PADI1, PADI3, PADI4, PAFAH1B2, PAG1, PAIP2, PALMD, PAM, PAPOLA, PAPPA, PAPSS2, PAQR3, PAQR4, PARD6B, PARM1, PARP1, PARP10, PARP14, PARP3, PARP8, PARP9, PARS2, PARVB, PAX2, PAX8, PBX2, PCDH1, PCED1A, PCF11, PCK1, PCK2, PCNX3, PCSK1N, PCSK7, PCYOX1L, PDCD6IP, PDE4B, PDE4D, PDGFC, PDGFRL, PDHX, PDK1, PDP1, PDXK, PDZRN3, PEA15, PEAK1, PEDS1, PER1, PER3, PFAS, PFKFB3, PFKFB4, PFKL, PFKP, PGAM2, PGAP6, PGK1, PGLYRP2, PGRMC1, PHETA1, PHF11, PHF20L1, PHF21A, PHF7, PHGDH, PHLDA1, PHLDA3, PI4KA, PIAS3, PICK1, PIGN, PIGQ, PIK3AP1, PIK3C2B, PIK3IP1, PIK3R5, PIM2, PIP4K2A, PITHD1, PITPNC1, PITPNM1, PITPNM2, PKDCC, PKMYT1, PKN2, PKN3, PLA2G3, PLA2G4A, PLAAT3, PLAC8, PLAC9, PLAT, PLAU, PLAUR, PLCB2, PLCB3, PLCD1, PLCG1, PLD3, PLEKHA4, PLEKHG5, PLEKHH3, PLEKHM2, PLEKHS1, PLG, PLGRKT, PLK2, PLK3, PLLP, PLOD1, PLP2, PLPP3, PLS1, PLXNA2, PLXND1, PMEPA1, PML, PMS2, PNKP, PNP, PNPLA6, PNRC2, POFUT1, POGK, POGLUT3, POLR1B, POLR3G, POMGNT2, POR, PPA1, PPAN, PPARGC1B, PPAT, PPL, PPM1G, PPP1CB, PPP1R10, PPP1R12C, PPP1R13B, PPP1R14B, PPP1R15A, PPP1R26, PPP1R3B, PPP1R3D, PPP1R9B, PPP2CA, PPP2R2B, PPP2R5C, PPP3CB, PPP4R4, PPP6R1, PPRC1, PRDX3, PRDX5, PRICKLE3, PRKAA2, PRKAR1A, PRKCA, PRKCD, PRKCE, PRKCZ, PRKX, PRMT2IP, PROC, PROSER2, PRPSAP1, PRRC2B, PRRG4, PRSS16, PRSS23, PRSS35, PRXL2A, PSEN1, PSMA1, PSMA3, PSMA4, PSMA5, PSMA6, PSMA7, PSMB4, PSMB7, PSMB8, PSMC6, PSME2, PSME3, PSMG4, PTBP3, PTDSS1, PTGES, PTGFR, PTGS1, PTK2B, PTK7, PTOV1, PTP4A2, PTPN1, PTPN2, PTPN21, PTPRE, PTPRU, PTS, PTTG1IP, PVR, PWWP3B, PXDC1, PXYLP1, PYGB, PYGL, PYGO2, QSOX1, RAB18, RAB1B, RAB32, RAB33B, RAB7B, RAB9A, RABEPK, RABGGTA, RABL6, RAC1, RAD50, RAD9A, RALGDS, RAMAC, RAMP1, RAP2B, RAP2C, RAPGEF1, RAPGEF2, RAPH1, RARA, RARG, RASA2, RASA3, RASAL2, RASD1, RASGRF1, RASGRP1, RASSF1, RASSF2, RASSF5, RASSF7, RB1CC1, RBFOX2, RBM15B, RBM18, RBM23, RBM38, RBM42, RBM47, RBMS2, RBPMS, RCAN1, RCAN2, RCC2, RCN1, REC8, REEP2, REEP3, REL, RELCH, REPIN1, RETREG2, RETSAT, REXO4, RFC2, RFC5, RFK, RFX5, RGCC, RGL2, RGS2, RGS4, RHBDD1, RHBDF1, RHOB, RHPN2, RIC8A, RIGI, RILPL1, RIPK2, RIPOR3, RNASEL, RND1, RND3, RNF113A, RNF122, RNF125, RNF128, RNF13, RNF138, RNF144B, RNF145, RNF146, RNF19A, RNF19B, RNF213, RNF39, RNFT1, RNPEPL1, ROGDI, ROR2, RPA3, RPGR, RPL11, RPL14, RPL17, RPL18A, RPL19, RPL22, RPL22L1, RPL27, RPL29, RPL3, RPL34, RPL35, RPL36, RPL38, RPL4, RPL6, RPP25L, RPP40, RPS10, RPS11, RPS12, RPS13, RPS17, RPS18, RPS20, RPS21, RPS23, RPS26, RPS27, RPS28, RPS3, RPS3A, RPS4X, RPS5, RPS6KA1, RPS6KA3, RPS6KA4, RPSA, RRAGA, RREB1, RRM2B, RRS1, RSAD2, RTN4R, RTRAF, RUFY2, RUNDC1, RUNX1, S100A10, S100A12, S100A16, S100A2, S100A8, SAA1, SAA4, SACK1B, SACK1G, SACS, SAE1, SALL1, SALL2, SAMD8, SAMD9, SAMM50, SAP130, SAP30BP, SARAF, SAT1, SBF1, SBNO2, SCARA3, SCARF2, SCD, SCO1, SCRN1, SDC1, SDC4, SDCBP, SDF4, SDHC, SDHD, SDS, SDSL, SEC11A, SEC23B, SEC24A, SEC61G, SELENBP1, SELENOK, SELENOO, SELENOS, SEMA4F, SEMA4G, SEMA6A, SENP2, SERPINA7, SERPINB2, SERPINE1, SERPINE2, SERPINF2, SERPING1, SERTAD1, SETBP1, SETD3, SETD4, SETD7, SETSIP, SF3B6, SGK1, SGMS2, SGSM2, SH2D7, SH3BP5, SH3D19, SH3PXD2A, SHANK1, SHARPIN, SHF, SHFL, SHOC2, SHQ1, SHROOM3, SIAH2, SIPA1L1, SIRT2, SKIC2, SKP2, SLC12A5, SLC15A3, SLC16A1, SLC16A3, SLC16A5, SLC16A7, SLC18A1, SLC19A3, SLC1A1, SLC1A2, SLC1A5, SLC22A15, SLC23A1, SLC25A16, SLC25A19, SLC25A22, SLC25A24, SLC25A25, SLC25A28, SLC25A29, SLC25A3, SLC25A30, SLC25A33, SLC25A37, SLC25A39, SLC25A4, SLC25A46, SLC27A2, SLC2A6, SLC30A1, SLC30A7, SLC35F2, SLC35F6, SLC37A1, SLC37A2, SLC38A10, SLC38A4, SLC38A5, SLC39A14, SLC39A8, SLC3A1, SLC41A1, SLC41A3, SLC43A2, SLC44A1, SLC44A2, SLC44A4, SLC49A3, SLC4A2, SLC4A7, SLC5A2, SLC5A3, SLC5A6, SLC67A2, SLC7A2, SLC7A4, SLCO2B1, SLPI, SMAD1, SMAD2, SMAD3, SMAGP, SMAP2, SMARCAD1, SMARCD2, SMIM19, SMIM5, SMNDC1, SMOX, SMPD2, SMPD4, SMPDL3B, SNAPC1, SNAPC2, SNAPC3, SND1, SNRPA1, SNTB1, SNX10, SNX19, SNX3, SNX5, SNX9, SOCS3, SOD1, SOD2, SOD3, SOX12, SOX9, SP140, SPARC, SPATC1, SPCS1, SPCS2, SPHK1, SPI1, SPINDOC, SPINK9, SPIRE2, SPN, SPNS2, SPNS3, SPP1, SPRY2, SPRYD7, SPTSSA, SQSTM1, SRD5A1, SRGN, SRI, SRPK1, SRPRA, SRSF3, SRSF5, SSR2, SSR3, SSR4, SSRP1, ST3GAL4, ST6GALNAC6, STAC2, STAG2, STAP2, STAT1, STAT2, STAT3, STAT5A, STBD1, STC2, STEAP1B, STEAP4, STIM1, STIP1, STK24, STK38L, STOM, STOX2, STRAP, STRN4, STX11, STX1A, STX3, STXBP1, SUB1, SUCLG2, SUDS3, SULT2A1, SUMO3, SUN2, SUPT16H, SUSD6, SWAP70, SYCP2, SYDE1, SYNCRIP, SYNE3, SYVN1, SZRD1, TAB1, TACC1, TACC2, TADA2B, TAF4B, TAGLN, TAMALIN, TANC2, TANGO2, TAOK3, TAP1, TAP2, TAPBP, TAPBPL, TARM1, TASOR2, TBC1D10B, TBC1D10C, TBC1D14, TBC1D15, TBC1D9B, TBCB, TBCD, TBL1X, TBL3, TC2N, TCAIM, TCEANC2, TCF3, TCF7L1, TCOF1, TCP11L1, TCTN2, TCTN3, TDRD7, TEAD4, TECR, TELO2, TENT4A, TENT5B, TERT, TET2, TET3, TEX14, TF, TFDP1, TFE3, TFEB, TGFB3, TGFBI, TGIF1, TGM1, TGM5, THAP11, THBS1, THBS3, THNSL1, THOC3, THOP1, THSD1, TIMCC, TIMM50, TIMM8B, TIMP1, TIMP2, TIMP3, TINAGL1, TKT, TLE2, TLN1, TLR2, TM4SF1, TM4SF20, TM4SF4, TM9SF3, TMBIM6, TMC7, TMCC2, TMCC3, TMCO1, TMCO6, TMEM106A, TMEM106B, TMEM107, TMEM126A, TMEM127, TMEM129, TMEM132A, TMEM134, TMEM140, TMEM14A, TMEM154, TMEM175, TMEM176B, TMEM184A, TMEM208, TMEM259, TMEM39A, TMEM43, TMEM44, TMEM54, TMEM63C, TMEM80, TMEM9, TMEM92, TMEM98, TNF, TNFAIP3, TNFAIP6, TNFRSF18, TNFRSF1B, TNFRSF21, TNFSF10, TNFSF13B, TNFSF15, TNIP1, TNK2, TNKS2, TNNI3, TNNT1, TNS4, TOE1, TOMM40, TONSL, TOP1, TOPORS, TOR1B, TOX, TP53BP2, TP53I13, TP53INP1, TP53INP2, TPD52L1, TPM1, TPMT, TPP1, TPPP3, TPRA1, TRA2B, TRAF2, TRAF3, TRAF3IP2, TRAF5, TRAPPC12, TRAPPC6B, TREX2, TRIB3, TRIM21, TRIM25, TRIM26, TRIM27, TRIM3, TRIM35, TRIM39, TRIM5, TRIM6, TRIM65, TRIM66, TRMT6, TRPM7, TRRAP, TSHZ1, TSKU, TSLIG3C, TSN, TSPAN4, TSPAN7, TSPO, TSPOAP1, TSR2, TTC21A, TTC39B, TTL, TUBB2B, TUBB4A, TUBB4B, TUBG1, TUBGCP3, TUBGCP6, TXN2, TXNRD1, TYK2, TYRO3, TYSND1, UAP1, UBA3, UBA7, UBAP1, UBASH3B, UBD, UBE2B, UBE2C, UBE2D2, UBE2G2, UBE2H, UBE2J1, UBE2L3, UBE2L6, UBE2V1, UBE3B, UBL4A, UBLCP1, UBQLN4, UBTF, UCHL3, UGP2, UHRF1, UNC13D, UNC45B, UNC5B, UNK, UPP1, UQCRC1, URGCP, USF2, USH1G, USO1, USP18, USP36, USP53, USP9Y, USPL1, UTP18, VANGL1, VASH1, VAV2, VCAM1, VCL, VDAC1, VDR, VEGFC, VHLL, VIM, VMO1, VMP1, VNN2, VPS13A, VPS16, VPS28, VPS37B, VSIG10, VSIG8, VTA1, VWA5A, WASF1, WBP2, WDHD1, WDR18, WDR3, WDR46, WDR5, WFDC1, WHAMM, WIPF1, WLS, WNT10B, WNT9A, WRN, WRNIP1, WSB1, WSB2, WTAP, WWC2, XAF1, XDH, XIRP1, XPC, XPR1, XRN1, XYLT2, YAP1, YIPF3, YPEL5, YWHAB, ZBED2, ZBED6, ZBP1, ZBTB32, ZBTB4, ZBTB9, ZC3H6, ZC3HAV1, ZCCHC14, ZDHHC18, ZDHHC7, ZDHHC8, ZEB2, ZFP28, ZFP30, ZFP36L2, ZFP64, ZGPAT, ZHX2, ZMYND15, ZNF174, ZNF200, ZNF217, ZNF263, ZNF276, ZNF280B, ZNF282, ZNF316, ZNF385A, ZNF45, ZNF451, ZNF518B, ZNF598, ZNF691, ZNF692, ZNF7, ZNF70, ZNF768, ZNF774, ZNF777, ZNF792, ZNF827, ZNF862, ZPR1, ZRANB2, ZSWIM4
